Source: Rummagene, which extracts columns of genes from supplementary tables. Genes are given as human symbols even where the study used another organism, and not in the table's order.

Genes (7): ATP5PF F2 F3 F5 F7 F8 F9
Column: sensors-23-07690.nxml--Fault
Caption: was gathered across three fault-free days. Additionally, for each distinct fault type outlined in **Table 2**  Summary of AHU faults considered in the proposed FDD modelF0F1F2F3F4F5F6F7F8F9

Paper: PMC10536479
